Paper: PMC4914850
Source: Rummagene, which extracts columns of genes from supplementary tables. Genes are given as human symbols even where the study used another organism, and not in the table's order.

Column: srep27185.nxml--Orientation
Caption: All the integrated sites including exact position and 5′-, 3′- flanked genes were summarized **Table 3**  All integration sites in transgenic cattleGNAT3APBA2EBF3MIS184COBLL1GBP4MKLN1CAPS2GIMD1COQ2LNPEPCSMD3RNF34DENND6AENSBTAG00000047342RAB11FIP2–DDX3YPEX19OB-RAVPR1ACTDSP2KCTD17SLIT2NUDT12SAMD5VSX2LRRTM4INSCCDH13SYN1MAGEE2
Genes (7): LIN52, UTY, SOX6, KDM2B, SLMAP, PLAC8, MPHOSPH6

Column: srep27185.nxml--Location
Genes (25): HSD17B2, EMX2, AUTS2, ALDH6A1, DKK2, ARAF, GBP5, ORAI1, MPST, STXBP5, TSGA13, RXYLT1, CSMD3, ERAP2, PSMD13, PBDC1, SLC38A11, PLAC8, TRPM1, ATXN7L3B, MKI67, WWC3, ATP23, LCORL, PDE4B

Column: srep27185.nxml--5_gene
Genes (29): MAGEE2, CTDSP2, GBP4, SAMD5, AVPR1A, RAB11FIP2, VSX2, RNF34, SYN1, CDH13, MKLN1, GNAT3, DDX3Y, LNPEP, SLIT2, GIMD1, LRRTM4, CAPS2, DENND6A, EBF3, KCTD17, COQ2, APBA2, COBLL1, INSC, LEPR, PEX19, NUDT12, CSMD3
